Paper: PMC4482623 (part 25 of 41)
Source: Rummagene, which extracts columns of genes from supplementary tables. Genes are given as human symbols even where the study used another organism, and not in the table's order.

Column: pone.0130743.s007.xls-Top_10-Unnamed_6
Genes (1610): AATF ABCF1 ABRAXAS1 ACD ACIN1 ACLY ACTB ACTL6A ACTN1 ACTN4 ACTR5 ACTR8 ADAR ADNP ADRB2 ADRM1 AEBP2 AFF1 AFF4 AHCTF1 AHR AICDA AIFM1 AKAP8 AKAP8L ALYREF AMER1 ANAPC1 ANAPC10 ANAPC13 ANAPC16 ANAPC2 ANAPC4 ANAPC5 ANAPC7 ANP32A ANP32B ANXA1 ANXA7 APBB1 APC APEH APEX1 APP APPL1 AQR AR ARID1A ARID1B ARID2 ARID4A ARID4B ARID5B ARIH2 ARNT ASF1A ASF1B ASH2L ATF2 ATF3 ATF4 ATF6 ATF7IP ATM ATN1 ATR ATRIP ATXN1 ATXN3 ATXN7 ATXN7L3 AURKA AURKB AXIN1 BABAM2 BACH1 BAG1 BAG3 BAG4 BANF1 BARD1 BATF BATF3 BAZ1A BAZ1B BAZ2A BCAR1 BCAS2 BCCIP BCL11A BCL11B BCL3 BCL6 BCLAF1 BCOR BHLHE40 BIRC5 BIRC7 BLM BMAL1 BMI1 BOP1 BPTF BRCA1 BRCA2 BRCC3 BRD4 BRD7 BRD8 BRF1 BRIP1 BRIX1 BRMS1 BRMS1L BTRC BUB1 BUB1B BUB3 BYSL CAD CAMK1 CAND1 CARM1 CASK CASP2 CASP8AP2 CASP9 CBFA2T3 CBL CBX1 CBX2 CBX3 CBX4 CBX5 CBX6 CBX7 CBX8 CCAR1 CCAR2 CCNA1 CCNA2 CCNB1 CCNC CCND1 CCND2 CCND3 CCNE1 CCNF CCNH CCNT1 CD81 CDC16 CDC20 CDC23 CDC26 CDC27 CDC34 CDC42 CDC45 CDC5L CDC6 CDC7 CDC73 CDCA8 CDK1 CDK11A CDK12 CDK2 CDK20 CDK2AP1 CDK4 CDK6 CDK7 CDK8 CDK9 CDKN1A CDKN1B CDKN1C CDKN2A CDKN2AIP CDT1 CDYL CEBPB CEBPD CEBPG CELF1 CENPA CENPI CENPP CENPU CFL1 CFTR CHAF1A CHAF1B CHD1 CHD1L CHD3 CHD4 CHD7 CHD8 CHEK1 CHEK2 CHFR CHRAC1 CHTF18 CIRBP CKS1B CLK3 CLOCK CLP1 CLSPN CNBP COIL COMMD1 COMMD5 COP1 COPS2 COPS3 COPS4 COPS5 COPS6 COPS7A COPS7B COPS8 CPS1 CPSF1 CPSF2 CPSF3 CPSF6 CPSF7 CRBN CRCP CREB1 CREB3 CREBBP CREM CRK CRNKL1 CRY1 CRY2 CRYAA CRYAB CSE1L CSK CSNK1E CSNK2A1 CSNK2A2 CSNK2B CSTF1 CSTF2 CSTF3 CTBP1 CTBP2 CTCF CTDP1 CTNNB1 CTNNBL1 CTR9 CUL1 CUL2 CUL3 CUL4B CUL5 CWC15 CXXC1 DACH1 DARS1 DAXX DAZAP1 DAZAP2 DCAF1 DCAF7 DDB1 DDB2 DDIT3 DDX1 DDX11 DDX17 DDX18 DDX21 DDX23 DDX24 DDX3X DDX42 DDX46 DDX5 DDX50 DDX56 DEK DFFB DHFR DHX15 DHX16 DHX38 DHX9 DIDO1 DIS3 DKC1 DMAP1 DNAJA3 DNAJB1 DNMT1 DNMT3A DNMT3B DNTTIP1 DPF2 DPY30 DR1 DSN1 DTL DTX3L DVL2 DYRK1A DYRK1B DYRK2 E2F1 E2F4 E2F6 EAF1 EBNA1BP2 ECD ECPAS ECT2 EED EEF1A1 EEF1A2 EEF1G EEF2 EEF2K EFTUD2 EGLN1 EGLN3 EHMT1 EHMT2 EIF2AK2 EIF3C EIF3CL EIF3D EIF3F EIF3H EIF3L EIF4A3 EIF5A EIF6 ELAVL1 ELK1 ELL ELL2 ELOA ELOB ELOC ELP1 ELP2 EMD ENO1 ENY2 EP300 EP400 EPAS1 EPC2 EPRS1 ERBB3 ERBB4 ERBIN ERCC1 ERCC2 ERCC3 ERCC5 ERCC6 ERCC8 ERG ESCO2 ESR1 ESR2 ESRRA ETS1 ETS2 ETV6 EWSR1 EXO1 EXOSC10 EXOSC2 EXOSC3 EXOSC4 EXOSC5 EXOSC6 EXOSC7 EXOSC9 EZH1 EZH2 FAF1 FANCA FANCB FANCC FANCD2 FANCE FANCF FANCG FANCL FANCM FAU FBL FBXO11 FBXO22 FBXO25 FBXO3 FBXO5 FBXO8 FBXW11 FBXW7 FEM1B FEN1 FHL2 FIP1L1 FKBP3 FKBP5 FLII FLNA FOS FOSL1 FOXM1 FOXO1 FOXO3 FOXO4 FOXP3 FTSJ3 FUBP1 FUS FXR1 FZR1 G3BP1 GABPA GADD45A GATA1 GATAD2A GATAD2B GEMIN4 GEMIN5 GHR GLYR1 GMNN GNL3 GPS1 GPS2 GRB2 GRK2 GRK5 GRWD1 GSK3B GTF2A1 GTF2A2 GTF2B GTF2E1 GTF2E2 GTF2F1 GTF2F2 GTF2H1 GTF2H2 GTF2H3 GTF2H4 GTF2I GTF3C1 GTF3C2 GTF3C3 GTF3C4 GTF3C5 GTPBP4 H1-0 H1-1 H1-10 H1-2 H1-5 H2AC11 H2AC13 H2AC14 H2AC15 H2AC16 H2AC17 H2AC20 H2AC4 H2AC7 H2AC8 H2AX H2AZ1 H2AZ2 H2BC21 H3-3A H3-4 H3C1 H3C14 H3C2 H3C6 H4C1 H4C11 H4C12 H4C13 H4C14 H4C15 H4C16 H4C2 H4C3 H4C4 H4C5 H4C6 H4C8 H4C9 HAT1 HCFC1 HCFC2 HDAC1 HDAC11 HDAC2 HDAC3 HDAC4 HDAC5 HDAC6 HDAC7 HDAC8 HDAC9 HDGF HDLBP HECW2 HELLS HES1 HEXIM1 HIC1 HIF1A HIPK2 HIPK3 HLTF HMGA1 HMGB1 HMGB2 HNF4A HNRNPA0 HNRNPA1 HNRNPA2B1 HNRNPA3 HNRNPAB HNRNPC HNRNPCL1 HNRNPD HNRNPDL HNRNPF HNRNPH1 HNRNPH2 HNRNPH3 HNRNPK HNRNPL HNRNPM HNRNPR HNRNPU HNRNPUL1 HNRNPUL2 HP1BP3 HSF1 HSF2 HSP90AA1 HSP90AB1 HSPA1A HSPA1B HSPA2 HSPA4 HSPA5 HSPA8 HSPA9 HSPB1 HSPH1 HTATSF1 HTT HUS1 HUWE1 ID2 ID3 IGF2BP1 IGF2BP2 IGF2BP3 IK IKBKB IKZF1 IKZF2 IKZF3 IKZF4 ILF2 ILF3 ILK IMPDH2 ING1 ING2 ING3 INO80 INO80B INO80C INO80D INO80E INTS1 INTS10 INTS11 INTS12 INTS2 INTS3 INTS4 INTS5 INTS6 INTS7 INTS8 INTS9 IPO11 IPO4 IPO5 IPO7 IQGAP1 IRF1 IRF3 IRF5 IRS1 ISG15 ITCH ITGA4 JMJD6 JUN JUNB JUND KARS1 KAT2A KAT2B KAT5 KCTD10 KDM1A KDM2B KDM4A KDM5A KDM5B KDM5C KDM6A KDR KEAP1 KHDRBS1 KHDRBS2 KHSRP KIF1A KIT KLF1 KLF4 KLF5 KMT2A KMT5A KNL1 KPNA1 KPNA2 KPNA4 KPNA6 KPNB1 KRR1 KRT14 KRT18 KRT8 L3MBTL1 LARP7 LAS1L LBR LDB1 LEF1 LEO1 LGALS1 LIG3 LIN37 LIN52 LIN54 LIN9 LMNA LMNB1 LMNB2 LPP LRPPRC LSM1 LSM2 LSM4 LSM6 LSM7 LUC7L2 LUC7L3 LYAR LYN MACROH2A1 MAD2L1 MAF MAFF MAFG MAFK MAGEA11 MAGOH MAP2 MAPK1 MAPK10 MAPK14 MAPK3 MAPK6 MAPK8 MAPK9 MAPT MARK2 MATR3 MBD1 MBD2 MBD3 MBD3L1 MBD4 MBIP MBNL1 MCL1 MCM10 MCM2 MCM3 MCM4 MCM5 MCM6 MCM7 MCRS1 MDC1 MDFI MDM2 MDM4 MECOM MECP2 MED1 MED10 MED11 MED12 MED13 MED13L MED14 MED15 MED16 MED17 MED18 MED19 MED20 MED21 MED22 MED23 MED24 MED25 MED26 MED27 MED28 MED29 MED30 MED4 MED6 MED7 MED8 MED9 MEF2A MEF2C MEF2D MEN1 MGA MGMT MIER1 MKI67 MLH1 MLLT1 MLLT3 MMS19 MNAT1 MORF4L2 MRE11 MRPL58 MRPS23 MRTFA MRTO4 MSH2 MSH3 MSH6 MTA1 MTA2 MTA3 MTDH MTREX MUC1 MYB MYBBP1A MYBL2 MYC MYO1C MYOCD MYOD1 NAA38 NAF1 NAP1L1 NAP1L4 NAT10 NBN NBR1 NCBP1 NCBP2 NCOA1 NCOA2 NCOA3 NCOA6 NCOR1 NCOR2 NEDD4 NEDD4L NEDD8 NELFA NELFB NELFCD NFE2L2 NFIA NFKB1 NFKB2 NFKBIA NFKBIB NFRKB NFYA NFYB NFYC NHP2 NIFK NKRF NKX3-2 NLK NME2 NMI NOC2L NOLC1 NONO NOP16 NOP2 NOP56 NOP58 NOTCH1 NPAT NPLOC4 NPM1 NR0B2 NR1H2 NR1H3 NR1H4 NR1I2 NR2C1 NR2C2 NR3C1 NR4A1 NRF1 NRIP1 NSD2 NSFL1C NSMCE2 NSUN2 NUB1 NUCLEOLIN NUDT1 NUDT21 NUF2 NUFIP2 NUMA1 NUP107 NUP133 NUP153 NUP160 NUP188 NUP205 NUP214 NUP37 NUP43 NUP62 NUP85 NUP88 NUP93 NUP98 NUTF2 NXF1 OAS3 OGT P3H1 PA2G4 PABPC1 PABPC4 PABPN1 PAF1 PAN2 PAPOLA PARK7 PARP1 PAWR PAXIP1 PBRM1 PBX1 PCBD1 PCBP1 PCBP2 PCGF1 PCGF2 PCGF3 PCGF5 PCGF6 PCNA PDCD4 PDS5A PDS5B PDXK PELP1 PER1 PES1 PGR PGRMC1 PHB1 PHB2 PHC1 PHC2 PHC3 PHF1 PHF10 PHF21A PHF5A PHF8 PHKG2 PIAS1 PIAS2 PIAS3 PIAS4 PIK3R1 PIK3R2 PIN1 PLAGL1 PLK1 PLRG1 PML PMS1 PMS2 PNKP PNN PNO1 POLA1 POLD1 POLD2 POLD3 POLE3 POLH POLR1A POLR1C POLR1D POLR2A POLR2B POLR2C POLR2D POLR2E POLR2F POLR2G POLR2H POLR2I POLR2J POLR2K POLR2L POLR3A POLR3B POLR3C POLR3D POLR3H POMP POP1 POT1 POU2F1 POU5F1 PPARD PPARG PPARGC1A PPIA PPIE PPIH PPM1G PPP1CA PPP1CB PPP1CC PPP1R10 PPP1R12A PPP1R8 PPP2CA PPP2R1A PPP2R5A PPP2R5D PPP3CA PPP6R1 PPP6R3 PRAME PRDX1 PRIM1 PRIM2 PRKAA1 PRKCB PRKD1 PRKDC PRKN PRMT1 PRMT5 PRP4K PRPF19 PRPF3 PRPF31 PRPF4 PRPF40A PRPF6 PRPF8 PSIP1 PSMA2 PSMA4 PSMA6 PSMB10 PSMB8 PSMC2 PSMC3 PSMC4 PSMC5 PSMC6 PSMD1 PSMD10 PSMD11 PSMD12 PSMD13 PSMD14 PSMD2 PSMD3 PSMD4 PSMD5 PSMD7 PSMD8 PSME4 PSPC1 PTBP1 PTEN PTGS2 PTPA PTPN11 PTPN14 PTTG1 PUF60 PURA PURB PWP1 PWP2 PYM1 QKI RACK1 RAD1 RAD17 RAD18 RAD21 RAD23A RAD23B RAD50 RAD51 RAD54L2 RAD9A RAE1 RALY RAN RANBP2 RANBP3 RANBP9 RANGAP1 RARA RASSF1 RB1 RBBP4 RBBP5 RBBP6 RBBP7 RBBP8 RBL1 RBL2 RBM10 RBM14 RBM17 RBM25 RBM28 RBM3 RBM39 RBM4 RBM5 RBM8A RBMX RBMXL2 RBX1 RCBTB1 RCC1 RCC2 RCHY1 RCOR1 RCOR3 RECQL5 REL RELA RELB REST RFC1 RFC2 RFC3 RFC4 RFC5 RIF1 RING1 RMI1 RNF11 RNF111 RNF2 RNF20 RNF25 RNF4 RNF40 RNF7 RNF8 RNMT RNPS1 RO60 RPA1 RPA2 RPA3 RPAP2 RPL10 RPL10A RPL10L RPL11 RPL12 RPL13 RPL14 RPL15 RPL17 RPL18 RPL18A RPL19 RPL21 RPL22 RPL23 RPL23A RPL24 RPL26 RPL27 RPL27A RPL28 RPL29 RPL3 RPL30 RPL31 RPL32 RPL36 RPL37A RPL38 RPL4 RPL5 RPL6 RPL7 RPL7A RPL8 RPL9 RPLP0 RPLP1 RPLP2 RPP30 RPP38 RPS10 RPS11 RPS12 RPS13 RPS14 RPS15A RPS16 RPS17 RPS18 RPS19 RPS2 RPS20 RPS21 RPS23 RPS24 RPS25 RPS26 RPS27A RPS27L RPS28 RPS29 RPS3 RPS3A RPS4X RPS5 RPS6 RPS6KA1 RPS6KA3 RPS6KA5 RPS7 RPS8 RPS9 RPSA RRAGA RREB1 RRN3 RRP12 RRP1B RRS1 RSL1D1 RTF1 RUNX1 RUNX1T1 RUNX2 RUNX3 RUVBL1 RUVBL2 RXRA RXRB RYBP RYK S100A9 SAE1 SAFB SAFB2 SAMHD1 SAP130 SAP18 SAP30 SAP30BP SART1 SART3 SATB1 SCML1 SEC13 SENP1 SENP3 SERBP1 SET SETD1A SETD7 SETDB1 SF1 SF3A1 SF3A2 SF3A3 SF3B1 SF3B2 SF3B3 SF3B4 SF3B5 SFPQ SGF29 SGO1 SHC1 SIAH1 SIAH2 SIN3A SIN3B SIRT1 SIRT2 SIRT7 SIVA1 SKI SKIC8 SKIL SKP1 SKP2 SLU7 SMAD1 SMAD2 SMAD3 SMAD4 SMAD5 SMAD6 SMAD7 SMAD9 SMARCA1 SMARCA2 SMARCA4 SMARCA5 SMARCAD1 SMARCB1 SMARCC1 SMARCC2 SMARCD1 SMARCD2 SMARCD3 SMARCE1 SMC1A SMC2 SMC3 SMC4 SMG1 SMN1 SMN2 SMNDC1 SMU1 SMURF2 SNAI1 SND1 SNIP1 SNRNP200 SNRNP40 SNRNP70 SNRPA SNRPA1 SNRPB SNRPB2 SNRPC SNRPD1 SNRPD2 SNRPD3 SNRPE SNRPF SNRPG SNU13 SNW1 SOCS1 SOD1 SON SOX2 SP1 SP100 SP3 SPC24 SPC25 SPEN SPI1 SPTBN1 SRA1 SRCAP SREBF1 SREBF2 SREK1 SRF SRP68 SRPK1 SRPK2 SRRM1 SRRM2 SRRT SRSF1 SRSF10 SRSF11 SRSF2 SRSF3 SRSF4 SRSF5 SRSF6 SRSF7 SRSF9 SS18 SSB SSRP1 SSX2 STAG1 STAG2 STAT1 STAT2 STAT3 STAT5A STAT6 STIP1 STK24 STK38 STN1 STRIP1 STRN3 SUB1 SUDS3 SUGP1 SUMO1 SUMO2 SUMO3 SUMO4 SUPT16H SUPT3H SUPT5H SUPT6H SUPT7L SUV39H1 SUZ12 SVIL SYMPK SYNCRIP TADA1 TADA2A TADA3 TAF1 TAF10 TAF11 TAF12 TAF13 TAF15 TAF1A TAF1B TAF1C TAF1L TAF2 TAF3 TAF4 TAF5 TAF5L TAF6 TAF7 TAF8 TAF9 TAF9B TAL1 TARDBP TAT TBL1X TBL1XR1 TBP TBPL1 TCEA1 TCERG1 TCF12 TCF3 TCF4 TCF7L2 TCOF1 TDG TELO2 TERF1 TERF2 TERF2IP TERT TEX10 TFAP2A TFAP2C TFAP4 TFCP2 TFDP1 TFDP2 TFPT TGFBR1 THOC1 THOC2 THOC3 THOC5 THOC6 THOC7 THRA THRAP3 THRB TIA1 TIAL1 TINF2 TKT TLE1 TMPO TNPO1 TOLLIP TOP1 TOP2A TOP2B TOP3A TOPBP1 TOPORS TOR1AIP2 TP53 TP53BP1 TP53BP2 TP53RK TP63 TP73 TPR TRA2A TRA2B TRAF2 TRIM21 TRIM23 TRIM24 TRIM27 TRIM28 TRIM32 TRIM33 TRIM5 TRIM55 TRIM63 TRIP13 TRIP4 TRRAP TSC22D3 TSEN54 TSR1 TTC5 TTN TUT4 TWIST1 TXN TXNL1 U2AF1 U2AF2 UBA2 UBA52 UBASH3A UBASH3B UBB UBC UBD UBE2A UBE2B UBE2C UBE2D1 UBE2D2 UBE2D3 UBE2E1 UBE2E3 UBE2I UBE2L3 UBE2N UBE2S UBE2V2 UBE3A UBE3C UBE4B UBL4A UBOX5 UBQLN1 UBQLN2 UBQLN4 UBR5 UBTF UBXN1 UCHL1 UCHL3 UCHL5 UFD1 UFM1 UHRF1 UHRF2 UIMC1 UPF1 USF1 USP1 USP11 USP15 USP2 USP21 USP22 USP25 USP28 USP37 USP39 USP4 USP7 UTP14A UTP20 UTRN VCP VDR VHL WAPL WBP4 WDR12 WDR18 WDR26 WDR33 WDR48 WDR5 WDR77 WDR82 WEE1 WIZ WRN WWOX WWP1 XAB2 XPA XPC XPO1 XPO5 XPO7 XRCC1 XRCC4 XRCC5 XRCC6 XRN2 YAF2 YBX1 YBX3 YEATS2 YEATS4 YWHAB YWHAE YWHAG YWHAH YWHAQ YY1 ZBTB16 ZBTB2 ZBTB7A ZBTB7B ZC3H15 ZC3H18 ZC3HAV1 ZCCHC7 ZCCHC8 ZEB2 ZFP42 ZFR ZHX1 ZMIZ1 ZMYM2 ZMYM3 ZNF217 ZNF24 ZNF326 ZNF451 ZNF638 ZNF687 ZNF76 ZPR1 ZRANB2 ZWINT

Column: pone.0130743.s007.xls-Top_10-Unnamed_7
Genes (1616): AATF ABCC1 ABCF1 ABT1 ABTB1 ACAD11 ACAT2 ACBD6 ACLY ACP1 ACTL6B ACTR5 ACTR8 ADAM10 ADAP1 ADARB1 ADD1 ADH5 ADK ADRM1 AGFG1 AHNAK2 AICDA AIRE AKAP17A AKIRIN2 AKT3 ALAD ALAS1 ALDH6A1 ALG11 ALG2 ALKBH1 ALKBH3 ALKBH7 ANAPC13 ANAPC16 ANKHD1 ANKRD17 ANKRD28 ANKRD6 ANLN ANP32B ANP32E AP3B2 APBB2 APEH APEX1 APEX2 API5 APLF APPBP2 APTX AQR ARFGAP1 ARFGAP2 ARGLU1 ARID1A ARID2 ARIH2 ARL2BP ARL3 ASB8 ASCC1 ASCC3 ASF1A ASF1B ASH2L ASNS ASPM ASRGL1 ATAD2 ATAD5 ATE1 ATF2 ATF7IP ATG3 ATM ATP23 ATP6V1D ATP6V1F ATPAF2 ATR ATRIP ATRX ATXN2 ATXN2L ATXN3 ATXN7 ATXN7L3 AXIN2 BABAM2 BAG1 BAP1 BARD1 BAZ1A BAZ1B BAZ2B BBS1 BCAS2 BCCIP BECN1 BLM BLMH BLOC1S2 BMS1 BNIP1 BOP1 BPTF BRAF BRCC3 BRD2 BRD3 BRD4 BRD7 BRD8 BRF1 BRF2 BRIP1 BRIX1 BRMS1L BRPF1 BRWD1 BTAF1 BTBD10 BTF3 BTG1 BUD13 BUD23 BUD31 BYSL C1D CA9 CABIN1 CACYBP CAMK1 CAMK1D CAND1 CAPN2 CAPN7 CARMIL1 CASZ1 CBFB CBS CBX1 CCAR1 CCDC110 CCHCR1 CCNA2 CCNB1IP1 CCNB2 CCNC CCNDBP1 CCNF CCNH CCNL1 CCNO CD2BP2 CDAN1 CDC25A CDC40 CDC45 CDC5L CDC6 CDC7 CDC73 CDK12 CDK13 CDK20 CDK7 CDK8 CDK9 CDT1 CEBPZ CECR2 CENPI CEP164 CEP290 CEP97 CEPT1 CETN2 CFAP45 CFL1 CFL2 CHAF1A CHAF1B CHCHD3 CHD1 CHD2 CHD4 CHD7 CHEK1 CHFR CHRAC1 CHTF18 CHTF8 CIAPIN1 CILK1 CINP CIRSR CKS1B CLCC1 CLK2 CLSPN CLSTN1 COASY COIL COPS2 COPS3 COPS4 COPS5 COPS6 COPS7A COPS7B COPS8 COQ7 COTL1 COX4I1 CPE CPS1 CPSF1 CPSF2 CPSF3 CPSF4 CPSF6 CRBN CRCP CREB5 CREBBP CREG1 CRIPTO CRNKL1 CRY1 CRY2 CRYM CSE1L CSTF1 CSTF2 CSTF2T CSTF3 CTDSP1 CTDSP2 CTDSPL CTNNBL1 CTR9 CTSA CTSB CUEDC2 CUL3 CUL4B CUTC CWC15 CWC22 CWC27 CXXC1 DARS1 DARS2 DBF4 DBR1 DCAF1 DCAF13 DCAF17 DCAF6 DCAF7 DCLRE1A DCLRE1C DCPS DDB1 DDB2 DDX1 DDX11 DDX17 DDX18 DDX19A DDX19B DDX21 DDX23 DDX24 DDX27 DDX31 DDX3X DDX4 DDX41 DDX42 DDX46 DDX47 DDX5 DDX51 DDX52 DDX54 DDX56 DEAF1 DEK DENND4A DET1 DFFA DFFB DGCR8 DGKZ DHCR7 DHPS DHX15 DHX16 DHX35 DHX36 DHX38 DHX8 DHX9 DIDO1 DIP2B DIP2C DKC1 DLC1 DMAP1 DMC1 DNA2 DNAJB11 DNAJB4 DNAJB6 DNAJC2 DNAJC7 DNAJC8 DNMT1 DNTT DOHH DONSON DPF2 DPF3 DPH1 DPY30 DR1 DRAP1 DRG1 DSCC1 DSTYK DTD1 DUSP12 DUSP23 DYNLT3 DYRK1A DYRK2 EAF1 EAPP EBNA1BP2 ECD ECPAS ECT2 EDF1 EDNRB EED EEF1A2 EEF2 EEFSEC EFTUD2 EHD3 EI24 EIF1AD EIF2B2 EIF2B3 EIF2B4 EIF2S2 EIF2S3 EIF3B EIF3C EIF3D EIF3H EIF3I EIF3L EIF5 EIF6 ELAC2 ELK3 ELL ELOF1 ELP1 ELP2 ELP3 ELP4 EME1 EMG1 ENSA ENY2 EP400 EPC1 EPC2 EPN1 EPN3 EPS15L1 ERCC1 ERCC2 ERCC3 ERCC4 ERCC5 ERCC6 ERCC8 ESD ESF1 ESRP1 ESS2 ETF1 ETHE1 EVI5 EXO1 EXOSC10 EYA1 EZH2 FADS1 FAM32A FAM50A FAM76B FAN1 FANCD2 FANCI FANCL FARSA FARSB FAT1 FBH1 FBXL4 FBXO11 FBXO22 FBXO25 FBXO3 FBXO32 FBXO7 FBXO8 FBXW7 FEM1B FEN1 FERMT2 FIBP FIGNL1 FKBP3 FKBP4 FLCN FLII FNBP4 FOXF2 FOXK1 FOXN2 FRA10AC1 FRG1 FTO FTSJ3 FUBP1 FUS FXR1 FYRD1 FYTTD1 G3BP1 GAR1 GBE1 GCAT GCC2 GCK GEMIN8 GEN1 GET1 GINS1 GINS2 GINS3 GINS4 GLE1 GLRX5 GLYR1 GMPS GNB5 GNL2 GNL3 GNL3L GNPTAB GON4L GPATCH1 GPKOW GPRASP3 GPS1 GPSM2 GRK5 GRWD1 GSS GTF2A1 GTF2A2 GTF2B GTF2E1 GTF2E2 GTF2F1 GTF2H1 GTF2H2 GTF2H3 GTF2H4 GTF2H5 GTF3A GTF3C1 GTF3C2 GTF3C3 GTF3C4 GTF3C5 GTF3C6 GTPBP10 GTPBP3 GTPBP4 H1-0 H2AC21 H2AX H2AZ1 H2AZ2 H3-3B H4C14 HADH HARS1 HAT1 HDAC10 HDAC2 HDLBP HEATR1 HECTD1 HECTD2 HELLS HERC4 HHEX HINFP HIRA HIRIP3 HLTF HMG20A HMGB1 HMGB3 HNF4G HNRNPK HNRNPL HNRNPM HNRNPR HNRNPU HNRNPUL1 HOXA2 HP1BP3 HSBP1 HSF1 HSF2 HSPA4 HSPA4L HSPA5 HTATIP2 HTATSF1 HUS1 HUS1B HUWE1 IBTK IFRD1 IFT38 IFT74 IGF2BP2 IGHMBP2 IK ILF2 IMP3 IMP4 INF2 ING2 ING3 ING4 ING5 INO80 INO80B INO80C INO80D INO80E INTS1 INTS10 INTS11 INTS12 INTS2 INTS3 INTS4 INTS5 INTS7 INTS8 INTS9 IP6K2 IPMK IPO11 IPO13 IPO4 IPO5 IPO7 IPO9 IPPK IQGAP1 ISOC2 ISY1 ITPA IWS1 JARID2 JAZF1 JMJD6 KANK1 KAT2A KCNH2 KCTD10 KDM1A KDM1B KDM2B KDM5A KDM6A KIF1A KIF23 KIN KLF6 KLHDC2 KLHL20 KMT5A KPNA4 KPNA6 KPNB1 KRR1 L3MBTL1 LANCL1 LARP7 LARS1 LEO1 LIG1 LIG3 LIG4 LIN37 LIN52 LIN54 LIN9 LPP LRRC59 LRWD1 LSG1 LSM10 LSM11 LTA4H LTV1 LUC7L LUC7L2 LUC7L3 LYAR LYRM4 MACO1 MAEA MAK MAK16 MAN1A2 MAPK15 MAT2A MAU2 MAX MBIP MCC MCM10 MCM2 MCM3 MCM3AP MCM4 MCM5 MCM6 MCM7 MCM8 MCM9 MCRS1 MDN1 MEAF6 MED1 MED10 MED11 MED13 MED13L MED14 MED15 MED16 MED17 MED18 MED19 MED20 MED21 MED22 MED23 MED24 MED25 MED26 MED27 MED28 MED29 MED30 MED31 MED4 MED6 MED7 MED8 MED9 MEF2A MEF2D MEMO1 METTL1 METTL14 METTL3 MGMT MGST3 MIB1 MIER1 MIF4GD MINDY3 MKNK2 MKX MLF2 MLH1 MLH3 MLLT10 MLX MNAT1 MND1 MOB2 MOCS1 MOCS2 MOCS3 MPG MPHOSPH10 MPHOSPH6 MRE11 MRM2 MRPS14 MRPS15 MRPS23 MRTO4 MSH2 MSH3 MSH4 MSH5 MSH6 MSRA MTA1 MTG1 MTMR2 MTREX MUL1 MUS81 MUTYH MVP MXD4 MXI1 MYBBP1A MYC MYCBP MYCBP2 MYEF2 MYH7 MYO18B NAA10 NAA15 NAA16 NAA20 NAA35 NAA38 NADSYN1 NAF1 NAP1L1 NASP NAT10 NBN NCAPD3 NCAPG2 NCAPH2 NCLN NCOA5 NCOA7 NDOR1 NEDD8 NEIL1 NEK1 NEK9 NF1 NF2 NFIA NFRKB NFS1 NFU1 NFX1 NFXL1 NFYA NFYB NFYC NGDN NHEJ1 NHP2 NIBAN1 NIFK NIP7 NIPBL NKAP NKX2-2 NLE1 NLK NMD3 NMNAT1 NMRAL1 NOB1 NOC2L NOC3L NOC4L NOL10 NOL11 NOL6 NOL8 NOLC1 NOM1 NOP10 NOP14 NOP16 NOP2 NOP53 NOP56 NOP58 NPEPPS NQO2 NR4A3 NR5A2 NRBP1 NRF1 NSA2 NSD2 NSMCE1 NSMCE2 NSMCE3 NSMCE4A NSMF NTAQ1 NUB1 NUBP2 NUCLEOLIN NUDCD1 NUDT21 NUFIP1 NUP153 NUP155 NUP188 NUP205 NUP210 NUP35 NUP42 NUP50 NUP54 NUP58 NUP62 NUP93 NVL NXF2 NXF3 NXT1 NXT2 ODC1 OFD1 OGA OGFOD1 OGG1 OLA1 OTUD7B P3H1 PA2G4 PABPC4 PABPN1 PAF1 PAFAH1B1 PAFAH1B2 PAK1IP1 PAPOLA PARD6B PARK7 PARP1 PARP16 PASK PATL1 PAXIP1 PBRM1 PCBP3 PCF11 PCIF1 PCLAF PCNA PCNP PDC PDCD2 PDCD5 PDCD7 PDPK1 PDXK PELO PES1 PFDN6 PGAM2 PGD PGK1 PGM3 PGRMC1 PHAX PHF10 PHF12 PHF5A PHF6 PHF8 PHIP PHLPP2 PICALM PIK3C2A PIN1 PINX1 PIR PISD PKN2 PLCG1 PLIN2 PLRG1 PMS1 PMS2 PNKP PNN PNO1 POLA1 POLA2 POLD1 POLD2 POLD3 POLD4 POLDIP3 POLE POLE2 POLE3 POLE4 POLH POLI POLK POLL POLN POLR1A POLR1B POLR1C POLR1D POLR1E POLR1F POLR1G POLR1H POLR2A POLR2B POLR2D POLR2E POLR2F POLR2G POLR2H POLR2I POLR2J POLR2K POLR2L POLR3A POLR3B POLR3C POLR3D POLR3E POLR3F POLR3G POLR3H POLR3K PON2 POP1 POP4 POP5 POP7 PPAN PPAT PPID PPIE PPIG PPIH PPIL1 PPIL2 PPIL3 PPIL4 PPIP5K1 PPM1D PPM1G PPP1R10 PPP1R12B PPP1R13B PPP1R7 PPP1R8 PPP3CA PPP4R3B PPP6R1 PPP6R3 PPT1 PPWD1 PQBP1 PRC1 PRCC PREB PREP PRIM1 PRIM2 PRKD3 PRKDC PRKRIP1 PRP4K PRPF18 PRPF19 PRPF3 PRPF31 PRPF38A PRPF39 PRPF4 PRPF40A PRPF6 PRPF8 PRUNE1 PRUNE2 PSMC3IP PSME1 PSME3IP1 PSMG2 PTBP1 PTGS2 PTHLH PTPA PTPN2 PTPN23 PUF60 PUM3 PURA PUS1 PUS3 PWP1 PWP2 PYM1 QKI QSOX2 QTRT1 RAB3GAP1 RACGAP1 RACK1 RAD1 RAD17 RAD18 RAD23A RAD23B RAD50 RAD51 RAD52 RAD54B RAD54L RAD54L2 RAD9A RAD9B RAE1 RAI14 RAMAC RANBP1 RANBP3 RANGRF RB1CC1 RBBP4 RBBP5 RBBP6 RBM10 RBM12 RBM14 RBM17 RBM19 RBM22 RBM25 RBM28 RBM3 RBM34 RBM39 RBM42 RBM45 RBM5 RBMS1 RBPJ RCBTB1 RCC1 RCHY1 REC8 RECQL RECQL4 RECQL5 RERE RETSAT REV1 REV3L REXO2 RFC1 RFC2 RFC3 RFC4 RFC5 RFWD3 RGN RGS7 RIDA RIF1 RIOX2 RLIM RMI1 RNASEH1 RNASEH2A RNASEH2B RNASEH2C RNF10 RNF11 RNF14 RNF146 RNF2 RNF20 RNF34 RNF7 RNF8 RNGTT RNMT RO60 ROCK2 RP9 RPA1 RPA2 RPA3 RPA4 RPAIN RPAP1 RPAP2 RPF1 RPF2 RPIA RPL10A RPL12 RPL13 RPL13A RPL14 RPL15 RPL17 RPL18 RPL18A RPL19 RPL21 RPL22 RPL24 RPL26 RPL27 RPL27A RPL28 RPL30 RPL31 RPL32 RPL34 RPL35A RPL37 RPL37A RPL38 RPL6 RPL7A RPL8 RPLP1 RPLP2 RPP21 RPP25 RPP30 RPP38 RPP40 RPRD1A RPRD1B RPS11 RPS12 RPS16 RPS18 RPS20 RPS21 RPS23 RPS26 RPS27L RPS28 RPS29 RPS4X RPS5 RPS6KA5 RPS8 RRM2B RRN3 RRP1 RRP12 RRP15 RRP36 RRP8 RRP9 RRS1 RSF1 RSL1D1 RSL24D1 RSRC1 RTEL1 RTF1 RUFY2 RUVBL1 RUVBL2 RYK SACS SAE1 SALL1 SAMHD1 SAP18 SAP30L SARNP SART3 SBDS SCAMP2 SCAPER SDAD1 SDCBP SEC24C SELENBP1 SERBP1 SERTAD3 SESN1 SETD1A SETD1B SETD2 SETD3 SETD6 SETMAR SETX SF1 SF3A1 SF3A2 SF3A3 SF3B1 SF3B2 SF3B3 SF3B4 SF3B5 SFPQ SGF29 SH3BGRL SH3GLB2 SHISA5 SHOC2 SHPRH SHQ1 SIGMAR1 SIN3A SIRT2 SIRT6 SIRT7 SIX1 SKIC2 SKIC3 SKIC8 SLC11A2 SLC25A22 SLC25A26 SLC30A9 SLC4A1AP SLU7 SMAP2 SMARCA1 SMARCA4 SMARCA5 SMARCAD1 SMARCAL1 SMARCB1 SMARCC1 SMARCC2 SMARCD1 SMARCD2 SMARCD3 SMARCE1 SMC5 SMC6 SMCR8 SMG1 SMG5 SMG7 SMNDC1 SMU1 SMUG1 SMYD3 SNAP29 SNAPC1 SNAPC3 SNAPIN SND1 SNIP1 SNRNP200 SNRNP25 SNRNP27 SNRNP40 SNRNP70 SNRPA SNRPC SNRPD1 SNRPD2 SNRPD3 SNRPE SNRPF SNRPG SNU13 SNW1 SNX6 SOCS7 SORT1 SOX30 SPAST SPEN SPG11 SPOP SPR SPTBN1 SRCAP SREK1 SRFBP1 SRP19 SRPK1 SRPK2 SRRT SRSF1 SRSF10 SRSF11 SRSF12 SRSF2 SRSF3 SRSF4 SRSF5 SRSF6 SRSF7 SS18 SSB SSBP3 SSNA1 SSRP1 SSU72 STAG3 STAP1 STAU2 STIP1 STK17B STK36 STK38L STK39 STRBP STRN3 STX16 SUB1 SUDS3 SUFU SUGP1 SUMO1 SUPT16H SUPT3H SUPT4H1 SUPT5H SUPT6H SUPT7L SUPV3L1 SURF6 SUZ12 SWAP70 SYAP1 SYCP3 SYF2 SYMPK SYNE1 SYVN1 TADA1 TADA2A TADA2B TADA3 TAF1 TAF10 TAF11 TAF12 TAF13 TAF15 TAF2 TAF3 TAF4 TAF4B TAF5 TAF6 TAF7 TAF7L TAF8 TAF9 TAF9B TALDO1 TARBP1 TARBP2 TARDBP TATDN1 TAX1BP3 TBC1D2 TBCA TBL1XR1 TBL3 TBP TBPL1 TBPL2 TCEA1 TCEA2 TCERG1 TCF25 TDG TDP1 TDP2 TDRD3 TELO2 TENT4B TERT TEX10 TEX11 TFAP2B TFDP1 TFIP11 TGS1 THAP1 THOC1 THOC2 THOC3 THOC5 THOC6 THOC7 THYN1 TIA1 TIAL1 TIMELESS TIPIN TLE4 TLK1 TLK2 TMBIM6 TMEM115 TMEM43 TMEM97 TMF1 TMUB1 TNFAIP1 TNKS TNPO2 TNPO3 TOE1 TOP1 TOP2A TOP3A TOPBP1 TOR1AIP2 TOX4 TP53BP1 TP53RK TPI1 TPX2 TRA2A TRA2B TRAF4 TRIM33 TRIP11 TRIP12 TRIP13 TRIP4 TRMT5 TRMT6 TRMT61A TRNAU1AP TRRAP TSEN2 TSEN34 TSEN54 TSFM TSN TSNAX TSR1 TTC5 TUBD1 TUT4 TXN2 TXNDC9 TXNL1 TXNL4A TXNL4B TXNRD1 TYRO3 U2AF1 U2AF2 UBA2 UBA3 UBA5 UBASH3B UBE2B UBE2I UBE2S UBE2V2 UBE2Z UBE3A UBE3C UBE4B UBLCP1 UBN1 UBQLN1 UBR2 UBR4 UBR5 UBXN6 UCHL3 UCKL1 UFM1 UGP2 UNC45A UNC50 UNG UPF3A UPRT URB1 USP1 USP10 USP22 USP25 USP36 USP37 USP39 USP4 USP48 UTP11 UTP14A UTP15 UTP18 UTP20 UTP23 UTP3 UTP4 UTP6 UTRN VIRMA VPS26C VPS37A VPS72 VRK3 WAC WARS1 WBP11 WBP4 WDFY3 WDHD1 WDR11 WDR12 WDR13 WDR18 WDR26 WDR3 WDR36 WDR4 WDR43 WDR48 WDR5 WDR55 WDR74 WDR75 WDR82 WDR83 WDTC1 WEE1 WHR1 WRAP53 WRNIP1 WTAP WWOX XAB2 XPA XPC XPO4 XPO6 XPO7 XPOT XRCC1 XRCC2 XRCC5 XRCC6 YAP1 YBX1 YBX2 YEATS2 YEATS4 YLPM1 YTHDC1 ZBED1 ZBTB11 ZC3H14 ZC3H15 ZC3H18 ZC3HC1 ZCCHC8 ZCRB1 ZFR ZFTRAF1 ZGPAT ZMAT2 ZMIZ1 ZMYND8 ZNF142 ZNF207 ZNF277 ZNF302 ZNF503 ZNF536 ZNF570 ZNF593 ZNF622 ZNF830 ZRANB1 ZRANB2 ZRANB3 ZRSR2 ZSCAN1 ZSWIM7

Column: pone.0130743.s007.xls-Top_10-Unnamed_9
Genes (1605): A2M AARS1 ABCC2 ABCD3 ABCF1 ABL1 ACACA ACD ACIN1 ACTA1 ACTA2 ACTB ACTBL2 ACTG1 ACTL6A ACTN1 ACTN2 ACTN4 ACTR2 ACTR3 ACVR1 ADRB2 AFDN AGO2 AGO3 AGO4 AHCY AHCYL1 AICDA AIFM1 AIMP1 AIMP2 AIRE AKT1 ALB ALDOA ALK ALYREF AMFR AMOT AMPH ANAPC1 ANAPC2 ANAPC4 ANAPC5 ANAPC7 ANKRD28 ANP32A ANP32B ANXA1 ANXA2 ANXA7 AP2A1 AP2B1 AP2M1 APBB1 APC APEX1 APLP1 APOA1 APOB APOE APP AR ARAF ARF1 ARF6 ARHGDIA ARID1A ARIH2 ARNT ARPC1B ARPC2 ARPC4 ARRB1 ARRB2 ASCC2 ASH2L ASNS ATAD3A ATF2 ATF3 ATF4 ATG7 ATIC ATM ATN1 ATP13A2 ATP2A2 ATP4A ATP5F1A ATP5F1B ATP5F1C ATP6V1A ATP6V1B1 ATP6V1B2 ATP6V1C1 ATP6V1E1 ATP6V1F ATR ATXN1 ATXN1L ATXN2L ATXN3 ATXN7 AURKA AURKB AXIN1 BABAM1 BABAM2 BAG1 BAG2 BAG3 BAG6 BANF1 BARD1 BAX BAZ1B BCAP31 BCAR1 BCAS2 BCCIP BCL10 BCL2 BCL2L1 BCL3 BCL6 BCLAF1 BCR BECN1 BID BIRC2 BIRC3 BLM BMI1 BMPR1B BMPR2 BRAF BRCA1 BRCA2 BRCC3 BRD4 BTK BTRC BUB1B C1QBP CACNA1A CAD CALCOCO2 CALM1 CALR CALU CAMK1 CAND1 CANX CAPN1 CAPNS1 CAPZA1 CAPZB CARM1 CASK CASP10 CASP3 CASP7 CASP8 CAV1 CBL CBLB CBX1 CBX2 CBX3 CBX4 CBX5 CBX6 CBX8 CCAR2 CCDC85B CCNA1 CCNA2 CCNB1 CCND1 CCND3 CCNE1 CCNT1 CCT2 CCT3 CCT4 CCT5 CCT6A CCT7 CCT8 CD2AP CD2BP2 CD4 CD40 CD81 CDC16 CDC20 CDC23 CDC25A CDC27 CDC34 CDC37 CDC42 CDC5L CDC6 CDC73 CDH1 CDH2 CDK1 CDK19 CDK2 CDK4 CDK5 CDK6 CDK7 CDK8 CDK9 CDKN1A CDKN1B CDKN2A CDT1 CEBPA CEBPB CEBPE CENPA CEP126 CFL1 CFTR CHAF1A CHD3 CHD4 CHEK1 CHEK2 CHERP CHFR CHUK CIRBP CKB CLK3 CLN3 CLNS1A CLTC CLU CNBP COIL COMMD1 COP1 COPA COPB1 COPG1 COPS2 COPS3 COPS4 COPS5 COPS6 COPS7A CORO1C CPSF1 CPSF6 CREB1 CREBBP CRK CRKL CRMP1 CRYAB CSE1L CSK CSNK1A1 CSNK1E CSNK2A1 CSNK2A2 CSNK2B CSTF2 CTBP1 CTBP2 CTCF CTDP1 CTNNA1 CTNNB1 CTTN CUL1 CUL2 CUL3 CUL4A CUL4B CUL5 CYLD DAB2 DARS1 DAXX DAZAP2 DBN1 DBNL DCAF1 DCAF7 DCC DCD DCTN1 DCTN2 DCUN1D1 DCX DDA1 DDB1 DDB2 DDIT3 DDX1 DDX17 DDX20 DDX21 DDX24 DDX39B DDX3X DDX5 DDX56 DEK DHX15 DHX30 DHX9 DISC1 DKC1 DLG1 DLG3 DLG4 DMAP1 DNAJA1 DNAJA2 DNAJA3 DNAJB1 DNAJB11 DNM1 DNM2 DNMT1 DNMT3A DNMT3B DSP DSTN DVL2 DYNC1H1 DYNLL1 DYRK1A DYRK1B DYRK2 E2F1 E2F4 EBNA1BP2 ECPAS ECSIT ECT2 EED EEF1A1 EEF1A2 EEF1AKMT3 EEF1B2 EEF1D EEF1G EEF2 EEF2K EFTUD2 EGFR EHMT2 EIF2AK2 EIF2S1 EIF3A EIF3B EIF3C EIF3D EIF3E EIF3F EIF3H EIF3I EIF3K EIF3L EIF4A1 EIF4A2 EIF4A3 EIF4B EIF4G1 EIF6 ELAVL1 ELOB ELOC ELP1 EMD ENO1 ENO2 EP300 EPAS1 EPN1 EPRS1 EPS15 EPS8 ERBB2 ERBB3 ERBB4 ERBIN ERCC6 ERH ERVW-1 ESR1 ESR2 ESRRA EWSR1 EXOSC10 EZH2 EZR FADD FAF1 FAF2 FANCA FANCC FANCD2 FAS FASLG FASN FAU FBL FBXO25 FBXO6 FBXW11 FBXW4 FBXW7 FEZ1 FHL2 FKBP4 FKBP8 FLNA FLNB FLNC FLOT1 FMNL1 FN1 FOS FOXO3 FTSJ3 FUBP1 FUS FXR2 FYN FZR1 G3BP1 G3BP2 GABARAP GABARAPL1 GABARAPL2 GADD45A GADD45G GANAB GAPDH GATA1 GCN1 GEMIN4 GFAP GFI1B GIT1 GIT2 GLP1R GNAI1 GNAI2 GNAI3 GNAQ GNB1 GNB2 GNL3 GORASP2 GPN1 GPS1 GRB2 GRIP1 GRK2 GRK5 GSK3A GSK3B GTF2A1 GTF2B GTF2E1 GTF2F1 GTF2H1 GTF2I GTF3C1 GTF3C4 H1-1 H1-10 H1-2 H1-5 H2AC20 H2AX H2AZ1 H2BC21 H3-3A H3-4 H3C1 H3C14 H4C1 H4C14 H4C16 HADHA HADHB HAP1 HBA1 HCFC1 HCK HDAC1 HDAC11 HDAC2 HDAC3 HDAC4 HDAC5 HDAC6 HDAC7 HDAC8 HDAC9 HDGF HDLBP HECW2 HERC2 HGS HIF1A HIPK2 HMGA1 HMGB1 HNF4A HNRNPA0 HNRNPA1 HNRNPA2B1 HNRNPA3 HNRNPAB HNRNPC HNRNPD HNRNPDL HNRNPF HNRNPH1 HNRNPH2 HNRNPH3 HNRNPK HNRNPL HNRNPM HNRNPR HNRNPU HNRNPUL1 HOXA1 HP1BP3 HRAS HSF1 HSP90AA1 HSP90AB1 HSP90B1 HSPA1A HSPA1B HSPA1L HSPA2 HSPA4 HSPA5 HSPA8 HSPA9 HSPB1 HSPD1 HSPH1 HTRA2 HTT HUWE1 IARS1 ICAM1 IFIT3 IFT54 IGBP1 IGF1R IGF2BP1 IGF2BP3 IGSF8 IK IKBKB IKBKE IKBKG IL7R ILF2 ILF3 ILK IMMT ING1 INPPL1 INSR INTS3 INTS6 IPO11 IPO5 IQCB1 IQGAP1 IRAK1 IRF3 IRF7 IRS1 IRS4 ISG15 ITCH ITGA4 ITGB1 ITSN1 ITSN2 JAK1 JAK2 JMJD6 JUN JUNB JUP KARS1 KAT2A KAT2B KAT5 KAT7 KAT8 KBTBD7 KDM1A KDM5B KEAP1 KHDRBS1 KHDRBS2 KHSRP KIF5B KIT KMT2A KPNA1 KPNA2 KPNB1 KRT1 KRT10 KRT14 KRT15 KRT18 KRT5 KRT8 KRT9 KRTAP4-12 LAMTOR3 LARP1 LARS1 LATS1 LATS2 LCK LDHA LDHB LGALS3BP LIG4 LMNA LMNB1 LNX1 LPP LRIF1 LRP1 LRPPRC LRRK2 LRSAM1 LSM2 LSM4 LUC7L2 LUC7L3 LYAR LYN LZTR1 MAD2L1 MAGEA11 MAGED1 MAGOH MAP1B MAP1LC3A MAP1LC3B MAP2K1 MAP3K1 MAP3K5 MAP3K7 MAP4 MAPK1 MAPK10 MAPK13 MAPK14 MAPK3 MAPK6 MAPK7 MAPK8 MAPK8IP2 MAPK9 MAPT MARK2 MARK4 MATR3 MAVS MAX MBD3 MBP MCC MCM2 MCM3 MCM4 MCM5 MCM6 MCM7 MCRS1 MDC1 MDFI MDM2 MDM4 MECP2 MED1 MED10 MED12 MED14 MED15 MED16 MED17 MED19 MED21 MED23 MED24 MED25 MED26 MED28 MED29 MED31 MED4 MED6 MED7 MED9 MEN1 MEPCE METTL18 MGMT MLH1 MME MMS19 MNAT1 MOB1A MOB4 MORF4L1 MORF4L2 MOV10 MPG MPV17 MRE11 MRPL11 MRPL12 MRPL23 MRPL44 MRPL53 MRPL58 MRPS9 MSH2 MSH6 MSN MTA1 MTA2 MTHFD1 MTOR MYB MYBBP1A MYC MYD88 MYH10 MYH9 MYL6 MYOC MYOD1 NAA38 NAP1L1 NARS1 NBN NBR1 NCBP1 NCK1 NCK2 NCOA1 NCOA2 NCOA3 NCOA6 NCOR1 NCOR2 NCSTN NDC80 NDEL1 NDRG1 NDUFA2 NDUFA7 NEDD4 NEDD4L NEDD8 NEK6 NELFB NFE2L2 NFKB1 NFKB2 NFKBIA NFX1 NHERF1 NHERF2 NIF3L1 NIFK NINL NLK NME1 NME2 NMI NOLC1 NONO NOP2 NOP56 NOP58 NOS2 NOS3 NOTCH1 NPEPPS NPLOC4 NPM1 NR0B2 NR1H2 NR3C1 NR4A1 NRF1 NRIP1 NSD2 NSFL1C NSUN2 NUB1 NUBP2 NUCLEOLIN NUDC NUDCD2 NUDT21 NUMA1 NUP153 NUP214 NUP62 NUP93 NUP98 NXF1 OGT OPTN OS9 OSGEP OTUB1 OXCT1 OXSR1 P3H1 P4HB PA2G4 PABPC1 PABPC4 PAFAH1B1 PAICS PAK1 PAK2 PAN2 PARD3 PARK7 PARP1 PAXIP1 PBK PCBD1 PCBP1 PCBP2 PCGF2 PCK1 PCMT1 PCNA PDCD10 PDCD6IP PDGFRB PDIA3 PDIA4 PDIA6 PDLIM7 PDPK1 PELP1 PEX14 PEX5 PFAS PFDN1 PFDN5 PFN1 PGAM5 PGK1 PGR PHB1 PHB2 PHC2 PHGDH PHKG2 PIAS1 PIAS2 PIAS3 PIAS4 PIK3CA PIK3R1 PIK3R2 PIN1 PINK1 PKM PKN1 PLCG1 PLEC PLIN3 PLK1 PLOD2 PLSCR1 PML PMS1 PMS2 PNKP POLA2 POLD1 POLR1C POLR2A POLR2B POLR2C POLR2E POLR2G POLR2H POLR2J POT1 POU2F1 POU5F1 PPARG PPARGC1A PPIA PPIB PPM1G PPP1CA PPP1CB PPP1CC PPP1R12A PPP2CA PPP2CB PPP2R1A PPP2R1B PPP2R2A PPP2R2B PPP3CA PPP4C PPP5C PPP6R1 PPP6R3 PRDX1 PRDX2 PRDX3 PRDX4 PRDX6 PRKAA1 PRKAA2 PRKACA PRKACB PRKAR1A PRKAR2A PRKCA PRKCB PRKCD PRKCE PRKCI PRKCZ PRKDC PRKN PRMT1 PRMT5 PRMT6 PRNP PRPF19 PRPF3 PRPF31 PRPF4 PRPF40A PRPF6 PRPF8 PSAP PSEN1 PSEN2 PSMA1 PSMA2 PSMA3 PSMA4 PSMA5 PSMA6 PSMA7 PSMB1 PSMB2 PSMB3 PSMB4 PSMB5 PSMB6 PSMB7 PSMB8 PSMC1 PSMC2 PSMC3 PSMC4 PSMC5 PSMC6 PSMD1 PSMD10 PSMD11 PSMD12 PSMD13 PSMD14 PSMD2 PSMD3 PSMD4 PSMD6 PSMD7 PSMD8 PSME1 PSME3 PTBP1 PTEN PTGES3 PTK2 PTK2B PTMA PTN PTPA PTPN11 PTPN12 PTPN6 PUF60 PXN PYM1 QKI RAB11A RAB1A RAB5A RABAC1 RAC1 RACK1 RAD18 RAD21 RAD23A RAD23B RAD50 RAD51 RAE1 RAF1 RALA RALY RAN RANBP2 RANBP9 RANGAP1 RAP1A RARA RARS1 RASA1 RB1 RB1CC1 RBBP4 RBBP5 RBBP6 RBBP7 RBCK1 RBFOX2 RBL1 RBL2 RBM10 RBM14 RBM25 RBM39 RBM4 RBM48 RBM8A RBMX RBPMS RBX1 RCC1 RCHY1 RCN1 RCN2 RCOR1 RELA RELB RFC1 RFC2 RFC4 RGS2 RHOA RHOXF2 RICTOR RING1 RIOK2 RIPK1 RIPK2 RNF11 RNF111 RNF185 RNF2 RNF20 RNF32 RNF4 RNF7 RNF8 RNPS1 RPA1 RPA2 RPA3 RPAP1 RPAP2 RPAP3 RPL10 RPL10A RPL10L RPL11 RPL12 RPL13 RPL14 RPL15 RPL17 RPL18 RPL18A RPL19 RPL21 RPL22 RPL23 RPL23A RPL24 RPL26 RPL27 RPL27A RPL28 RPL29 RPL3 RPL30 RPL31 RPL32 RPL35 RPL36 RPL36A RPL37A RPL38 RPL4 RPL5 RPL6 RPL7 RPL7A RPL8 RPL9 RPLP0 RPLP1 RPLP2 RPN1 RPS10 RPS11 RPS12 RPS13 RPS14 RPS15 RPS15A RPS16 RPS17 RPS18 RPS19 RPS2 RPS20 RPS21 RPS23 RPS24 RPS25 RPS26 RPS27 RPS27A RPS27L RPS28 RPS29 RPS3 RPS3A RPS4X RPS5 RPS6 RPS6KA1 RPS6KA5 RPS6KB1 RPS7 RPS8 RPS9 RPSA RPTOR RRP1B RRS1 RSL1D1 RTN4 RUNX1 RUNX1T1 RUNX2 RUVBL1 RUVBL2 RXRA RYBP RYK S100A8 S100A9 S100B SAFB SAMHD1 SAP18 SART1 SART3 SAT1 SAV1 SDHA SDHB SEC22B SEC23A SEC24A SEC24C SERBP1 SERPINH1 SET SETDB1 SF1 SF3A1 SF3A2 SF3A3 SF3B1 SF3B2 SF3B3 SF3B4 SF3B6 SFN SFPQ SGK1 SGTA SH3GL1 SH3GL2 SH3GLB1 SH3KBP1 SHBG SHC1 SHMT2 SIAH1 SIAH2 SIN3A SIN3B SIRT1 SIRT2 SIRT3 SIRT5 SIRT7 SKI SKIL SKP1 SKP2 SLC25A3 SLC25A5 SLC25A6 SLX1B SMAD1 SMAD2 SMAD3 SMAD4 SMAD5 SMAD7 SMAD9 SMARCA2 SMARCA4 SMARCA5 SMARCAD1 SMARCB1 SMARCC1 SMARCC2 SMARCD1 SMARCE1 SMC1A SMC3 SMN1 SMU1 SMURF1 SMURF2 SNAP23 SNCA SND1 SNRNP200 SNRNP70 SNRPA SNRPA1 SNRPB SNRPC SNRPD1 SNRPD2 SNRPD3 SNRPE SNRPF SNTA1 SNU13 SNW1 SNX6 SOCS1 SOCS3 SOD1 SON SOS1 SOX2 SP1 SPI1 SPP1 SPRY2 SPTAN1 SPTBN1 SQSTM1 SRA1 SRC SREBF1 SREBF2 SREK1 SRF SRP14 SRP9 SRPK1 SRPK2 SRPK3 SRPRB SRRM1 SRRM2 SRRT SRSF1 SRSF10 SRSF11 SRSF2 SRSF3 SRSF4 SRSF5 SRSF6 SRSF7 SRSF9 SSB SSBP1 SSRP1 STAM STAM2 STAMBP STAT1 STAT3 STAT5A STAT5B STAT6 STAU1 STIP1 STK24 STK25 STK26 STK3 STK4 STRAP STRN STRN3 STRN4 STUB1 STX1A SUB1 SUGP1 SUGT1 SUMO1 SUMO2 SUMO3 SUMO4 SUPT16H SUPT5H SUV39H1 SUZ12 SVIL SYK SYNCRIP SYVN1 TAB1 TAB2 TADA2A TADA3 TAF1 TAF10 TAF15 TAF1D TAF6 TAF9 TAL1 TARDBP TARS1 TAT TBK1 TBP TCEA1 TCERG1 TCF3 TCP1 TERF1 TERF2 TERF2IP TERT TFAP4 TFG TGFBR1 TGFBR2 TGM2 THRA THRAP3 THRB TIMM50 TINF2 TJP1 TK1 TLE1 TMPO TNF TNFAIP3 TNFRSF1A TNK2 TNNT1 TOLLIP TOM1L1 TOMM40 TOP1 TOP2A TOP2B TOPBP1 TOPORS TP53 TP53BP1 TP53RK TP63 TP73 TPD52L2 TPM1 TPM3 TPM4 TPR TRA2A TRA2B TRAF1 TRAF2 TRAF3 TRAF4 TRAF5 TRAF6 TRAP1 TRIM21 TRIM23 TRIM24 TRIM25 TRIM27 TRIM28 TRIM32 TRIM33 TRIM37 TRIM5 TRIM55 TRIM63 TRIM69 TRIM8 TRIP13 TRIP6 TRRAP TSC2 TSC22D1 TSG101 TSR1 TTC1 TTLL12 TTN TTR TUBA1A TUBA1B TUBA1C TUBA4A TUBB TUBB2A TUBB2B TUBB3 TUBB4B TUBB6 TUBG1 TUFM TWF2 TXN TXNL1 U2AF1 U2AF2 UBA1 UBA2 UBA5 UBA52 UBASH3B UBB UBC UBD UBE2A UBE2B UBE2C UBE2D1 UBE2D2 UBE2D3 UBE2D4 UBE2E1 UBE2E2 UBE2E3 UBE2H UBE2I UBE2K UBE2L3 UBE2M UBE2N UBE2S UBE2U UBE2V1 UBE2V2 UBE2W UBE3A UBE4B UBL4A UBQLN1 UBQLN2 UBQLN4 UBR1 UBR5 UBTF UBXN1 UBXN6 UBXN7 UCHL1 UCHL3 UCHL5 UFD1 UFM1 UHRF2 UIMC1 UNC119 UPF1 UPF2 USF1 USP11 USP14 USP15 USP19 USP2 USP20 USP21 USP22 USP28 USP34 USP39 USP4 USP5 USP7 USP8 USP9X UTP14A VAMP2 VASP VAV1 VAV2 VBP1 VCAM1 VCL VCP VDAC1 VDAC2 VDAC3 VDR VHL VIM VKORC1 VPS26A VPS29 VPS35 VRK1 VTN WAS WASL WBP4 WDR48 WDR5 WDR77 WDR82 WNK1 WWP1 WWP2 XIAP XPO1 XPO5 XPO7 XRCC5 XRCC6 XRN1 XRN2 YAP1 YBX1 YBX3 YES1 YWHAB YWHAE YWHAG YWHAH YWHAQ YWHAZ YY1 ZAP70 ZBTB16 ZC3H13 ZHX1 ZNF24 ZNF512B ZNRD2 ZPR1 ZRANB2 ZWINT ZYX
